Gene lists read by software from the paper's tables and supplementary files (Rummagene). Names were converted to human gene symbols, whatever the organism studied; row order is not kept.

Genes (50): CSF3R BMP2 AGER CD8A CRLF2 A2M EDNRB ANGPT1 AGTR2 CXCL16 CD14 BMP5 DES CAT CCL14 CXCL2 DLL4 FCGR3A FAM3C CD81 ADM CMTM4 CTSL CCL16 CD86 BRD8 CTSE BID CMTM1 ACKR1 CRLF1 EPOR CTSG FCER1G CD8B BMP6 C3 CALCRL EBI3 CMTM3 CCL4 BIRC5 ELN ARRB1 CMA1 CALCA CSRP1 C5 CCL2 CD72
Column: BMRI2022-5699892.nxml--Gene
Caption: After analysis, only 149 immune-related genes had significant differences correlated with ADGRD1 in NSCLC (**Table 2**)  Immune-related genes correlated with ADGRD1PLAAT4PPIAPRDX1PSMC1PSMC2PSMC5PSMD11PSMD14PSMD2PTAFRPTGDR2PTGER3PTH1RRAC1RAET1LRARGRNASE2RORCS100A11S100A16S100A2S100A8S1PR1SCTRSEM1SEMA3GSEMA5ASEMA7ASFTPA1SFTPA2SFTPDSLIT2SSTR1STING1TEKTFRCTGFBR2THPOTHRATIE1TMPRSS6TNFRSF10CTNFRSF19TNFSF13TNFSF13BVEGFDVIPVIPR1WFDC2

Genes (50): HLA-F LCN6 IL11RA IL33 HLA-B FCGRT HAMP PGC FGF9 NR4A2 PAK1 KL MPL LTBP2 IL36RN FIGNL2 INSR MASP2 GREM2 NR2C2 IL6ST HLA-G GPI LTBP3 ORM2 FOS IL2RA IL12B NPR1 NR4A1 PDCD1 LCN10 FLT4 NOD1 IL1A NCK1 HLA-C LEFTY2 NR3C2 ORM1 OGN NR2F1 HDGFL3 NFATC3 PGR IL6R PAK2 LIFR GDF10 IL20RB
Column: BMRI2022-5699892.nxml--Gene_1

Genes (49): VEGFD RORC PSMD14 TGFBR2 PSMD2 PTAFR SFTPA2 PTH1R S1PR1 RNASE2 TNFRSF19 TIE1 SFTPD PRDX1 TNFRSF10C PTGDR2 SCTR PSMC1 TNFSF13 THRA S100A8 PPIA SEMA7A RARG TEK PSMC5 S100A11 VIP SEMA3G TNFSF13B RAC1 SEM1 PLAAT4 STING1 PTGER3 S100A16 SEMA5A S100A2 WFDC2 TFRC VIPR1 THPO PSMD11 PSMC2 SLIT2 RAET1L TMPRSS6 SFTPA1 SSTR1
Column: BMRI2022-5699892.nxml--Gene_2

Genes (34): CD86 AGER AGTR2 CMTM3 ACKR1 CRLF2 BRD8 BID C5 C3 BMP5 CD72 CALCRL CMTM4 CCL4 BIRC5 CMTM1 CMA1 CCL14 CD8B CD14 CSF3R BMP2 CD8A CALCA CCL16 CCL2 ANGPT1 CD81 ARRB1 ADM CRLF1 CAT BMP6
Column: BMRI2022-5699892.pdf-10-A2M

Genes (34): HLA-G HLA-B FGF9 GREM2 IL36RN HAMP KL GPI IL2RA HDGFL3 NFATC3 FLT4 MPL NCK1 FIGNL2 LEFTY2 LTBP3 IL12B FOS MASP2 LTBP2 HLA-C INSR IL20RB GDF10 LCN6 LCN10 LIFR IL33 IL6R HLA-F IL1A IL6ST IL11RA
Column: BMRI2022-5699892.pdf-10-FCGRT

Genes (34): SFTPA1 RAC1 SFTPD RARG PSMC5 SSTR1 SEMA7A PSMC1 RAET1L SFTPA2 PTAFR PTH1R S100A11 PPIA RORC S1PR1 PSMD11 PTGER3 PSMD2 S100A16 SEMA3G SLIT2 RNASE2 TEK SEMA5A S100A8 SEM1 PSMC2 PSMD14 S100A2 PRDX1 SCTR STING1 PTGDR2
Column: BMRI2022-5699892.pdf-10-PLAAT4

Genes (14): EBI3 CXCL16 EPOR FAM3C CXCL2 FCGR3A EDNRB ELN CTSG CTSE CTSL FCER1G DLL4 DES
Column: BMRI2022-5699892.pdf-12-CSRP1

Genes (14): NR4A1 PGR PGC NPR1 PDCD1 OGN NR4A2 ORM1 PAK1 NR2C2 ORM2 NR2F1 NR3C2 PAK2
Column: BMRI2022-5699892.pdf-12-NOD1

Genes (13): THRA TMPRSS6 TGFBR2 VIPR1 TNFRSF10C TNFSF13 VEGFD TNFRSF19 WFDC2 VIP TIE1 TNFSF13B THPO
Column: BMRI2022-5699892.pdf-12-TFRC

Paper: PMC9708333
